Paper: PMC10980749
Source: Rummagene, which extracts columns of genes from supplementary tables. Genes are given as human symbols even where the study used another organism, and not in the table's order.

Column: 42003_2024_6050_MOESM4_ESM.xlsx-Data_7-Supplementary_Data_7_Lead_variants_for_acQTLs_were_predicted_to_LOSE_or_GAIN_the_binding_of_TFs
Genes (59): AR, ARID3A, BPTF, CDX2, EGR1, EGR2, ELF3, ESRRA, FOXC1, FOXG1, FOXJ2, FOXJ3, FOXP1, FUBP1, HMGA1, IRF1, IRF3, KLF15, KLF16, KLF3, KLF4, KLF6, MAFK, MAZ, MEOX2, MTF1, MZF1, NFATC1, NR2F2, PATZ1, PRDM1, PURA, RBPJ, RXRA, SALL1, SP1, SP3, SP4, SP5, SRF, STAT1, STAT2, TBX1, TCF3, VEZF1, ZBTB16, ZBTB17, ZFP28, ZFP82, ZNF148, ZNF263, ZNF281, ZNF341, ZNF35, ZNF384, ZNF467, ZNF713, ZNF740, ZNF8

Column: 42003_2024_6050_MOESM4_ESM.xlsx-Data_8-Supplementary_Data_8_Lead_variants_for_acQTLs_were_predicted_to_WEAKEN_or_ENHANCE_the_binding_of_TFs
Genes (60): AR, ARID3A, BPTF, CDX2, EGR1, EGR2, ELF3, FLI1, FOXC1, FOXG1, FOXJ2, FOXJ3, FOXP1, FUBP1, HBP1, HMGA1, IRF1, IRF3, IRF5, KLF15, KLF16, KLF3, KLF6, MAZ, MECOM, MTF1, MZF1, NFATC1, NR1D1, PATZ1, PRDM1, PURA, RXRA, SALL1, SP1, SP3, SP4, SP5, SRF, STAT1, STAT2, TBX1, TCF3, VEZF1, ZBTB16, ZBTB17, ZFP28, ZFP82, ZNF140, ZNF148, ZNF263, ZNF281, ZNF341, ZNF35, ZNF384, ZNF467, ZNF713, ZNF740, ZNF768, ZNF8

Column: 42003_2024_6050_MOESM4_ESM.xlsx-Data_11-Supplementary_Data_11_Trans-eQTLs
Genes (1553): AADAC, AADAT, AAGAB, AARD, AASS, ABAT, ABCB11, ABCC10, ABCC2, ABCC3, ABCC9, ABCD3, ABHD10, ABHD17C, ABHD2, ABHD3, ABHD6, ABI3BP, ABLIM1, ABTB1, ACAA1, ACAA2, ACAD11, ACADL, ACADM, ACADS, ACAT1, ACCS, ACO1, ACOX2, ACOXL, ACP6, ACSF2, ACSM4, ACSM5, ACTMAP, ACTN2, ACTR10, ACTR1B, ADAM11, ADAM33, ADAMTS7, ADCY4, ADCYAP1R1, ADGRA2, ADGRF4, ADGRV1, ADH4, ADIRF, ADPRH, AEN, AFG1L, AGMO, AGPS, AGT, AGTR1, AGXT2, AHI1, AIFM2, AIG1, AK4, AK6, AKAP5, AKAP6, AKR1A1, AKT1S1, ALDH1A2, ALDH1A3, ALDH1L2, ALDH4A1, ALDH5A1, ALG2, ALKBH8, ALOX5, ALPL, AMBN, AMDHD1, AMIGO2, AMPD3, ANAPC13, ANGPTL2, ANGPTL6, ANK1, ANKFN1, ANKRD24, ANKRD29, ANKRD6, ANKS1A, ANKS1B, ANO6, ANPEP, ANXA11, ANXA2, ANXA4, ANXA5, AOX1, AP2A1, AP2S1, AP5B1, AP5M1, APAF1, APBB2, APCS, APEX1, APLF, APMAP, APOD, APOM, APPL2, AQP9, ARF6, ARHGAP42, ARHGEF10L, ARHGEF28, ARHGEF5, ARIH2, ARL10, ARL14, ARL2BP, ARL3, ARL4C, ARL8B, ARMC6, ARSK, ARVCF, AS3MT, ASAP2, ASB3, ASB4, ASB5, ASIC4, ASPA, ATIC, ATM, ATP2B4, ATP5F1A, ATP5MC1, ATP5PF, ATP6V1A, ATP6V1D, ATP8A1, ATPAF2, ATRIP, AURKAIP1, B3GALT2, B3GNT2, B3GNT4, B4GALT4, BABAM2, BAG1, BAG4, BAHD1, BBOX1, BCAP29, BCKDHB, BCKDK, BCO2, BEND4, BICDL1, BIN1, BKGD, BLTP3B, BMPR1A, BMS1, BNIP3L, BORA, BPGM, BRD4, BRD7, BRI3BP, BRIX1, BRK1, BST1, C18orf63, C19orf12, C21orf91, C2CD5, C3orf70, C3orf85, C4BPB, C4orf17, C4orf33, C4orf46, C5orf22, C6orf163, C6orf89, C9orf43, CA12, CA13, CA2, CABIN1, CABYR, CACNA2D1, CADM2, CADM4, CADPS2, CALHM5, CALML4, CALU, CAMKK2, CAPG, CAPN10, CAPN3, CAPNS1, CAPRIN2, CARD19, CASD1, CASP10, CASP3, CASP7, CAST, CAV2, CAVIN4, CBFB, CBR4, CC2D1A, CCDC102A, CCDC106, CCDC12, CCDC122, CCDC125, CCDC158, CCDC167, CCDC179, CCDC191, CCDC194, CCDC50, CCDC6, CCDC8, CCDC82, CCDC91, CCK, CCL11, CCL16, CCL19, CCL21, CCNB1IP1, CCNB2, CCNC, CCPG1, CD109, CD207, CD22, CD247, CD302, CD8B, CDC37L1, CDC50A, CDCA7L, CDH17, CDH19, CDH7, CDHR1, CDIN1, CDK10, CDK15, CDK5RAP2, CDKL1, CDKL2, CDKN3, CEMIP2, CENPS, CENPU, CEP128, CEP162, CERS4, CERS6, CETN3, CFAP100, CFAP126, CFAP20DC, CFAP43, CFAP44, CFAP95, CGGBP1, CGRRF1, CHL1, CHML, CHODL, CHP1, CHPF, CHPT1, CHRNA2, CIAO1, CIAO2A, CIAO3, CIB1, CIDEC, CILP, CIMIP2B, CIRSR, CISD3, CKMT2, CLDN1, CLEC4F, CLHC1, CLIP2, CLMP, CLN8, CLSTN1, CLSTN2, CMKLR2, CMTM4, CMTR1, CMYA5, CNBP, CNDP2, CNIH1, CNTN3, COBLL1, COG2, COG5, COL13A1, COL16A1, COL19A1, COL21A1, COMMD6, COMTD1, COPS8, CORO1C, COX15, COX7C, CP, CPED1, CPNE3, CPOX, CPQ, CRLS1, CROCC, CRYBG1, CRYBG2, CRYZ, CSF3, CSRP2, CTNNBL1, CTNS, CTSB, CTSC, CTSH, CTSV, CTU2, CUL1, CUL9, CWC15, CWC27, CXCL11, CXCL9, CYB5A, CYB5D2, CYBRD1, CYLD, CYP1B1, CYP2R1, CYP2U1, CYP39A1, CYP4F3, CYP4F8, CYP8B1, CYTH4, DAB1, DAB2, DALRD3, DAO, DAPK2, DARS2, DBT, DCAF16, DCBLD1, DCC, DCDC2, DCTN6, DDAH1, DDHD1, DDHD2, DDO, DDRGK1, DDX24, DECR1, DELE1, DENND2B, DEPDC1B, DEUP1, DFFA, DHDH, DHODH, DHRS1, DHRS7, DHRS9, DHX16, DHX33, DHX35, DIP2C, DIS3L, DLGAP2, DMGDH, DMKN, DNAAF10, DNAH1, DNAJC19, DNAJC25, DNASE1, DNER, DNM3, DOCK6, DOK4, DOK6, DPCD, DPP10, DPP4, DPP9, DPYS, DQX1, DRAM1, DRAM2, DRC10, DSC2, DSE, DSG2, DTD2, DUT, DVL3, DZIP1L, DZIP3, EBAG9, ECH1, ECHDC1, ECHDC3, ECM1, EHBP1, EIF2AK4, EIF2B1, EIF3H, EIF4E3, ELAVL2, ELOA, ELP3, EMB, EMC2, EMC4, EMG1, EMILIN2, EML5, ENDOD1, ENKUR, ENPEP, ENPP1, ENPP3, ENPP4, ENTPD4, EPB41L3, EPG5, EPHB1, EPHX2, ERAP1, ERBB2, ERC1, ERCC2, ERH, ERLIN2, ERMP1, ERP44, ESD, ESRP2, ETFRF1, ETV2, EXD1, EXOC1, EXOC6B, EYA3, EZH2, F11R, F2RL2, F5, FAABTP, FABP5, FAM114A1, FAM149A, FAM151B, FAM162A, FAM167B, FAM171B, FAM174B, FAM227B, FAM234B, FAM3C, FAM81A, FANCD2, FANCD2OS, FAR1, FARP1, FAXDC2, FBLIM1, FBP2, FBXL12, FBXL4, FBXO17, FBXO9, FBXW8, FCER1G, FCGRT, FCMR, FECH, FGD3, FGFBP3, FGFR1OP2, FHDC1, FKBP7, FMN1, FN1, FRMPD1, FRRS1, FSD1L, FSD2, FUCA1, FUCA2, FURIN, FUT1, FUT2, FXN, FYTTD1, FZD1, GABRA1, GABRB2, GALK2, GALNT2, GALNTL6, GALP, GALR1, GAS2L3, GASK1A, GASK1B, GATB, GATM, GBE1, GCHFR, GCNT1, GCNT3, GDE1, GEMIN6, GGPS1, GGT5, GIN1, GIPC1, GIPR, GJA1, GK5, GLCE, GLE1, GLG1, GLMP, GLT8D1, GLYATL3, GNB5, GNE, GNG10, GNPDA1, GNPNAT1, GOLIM4, GOLM1, GOT2, GPATCH11, GPC6, GPR153, GPX1, GRAMD1C, GRB14, GRHL3, GRHPR, GRIK4, GRIN2B, GRK2, GRK7, GRTP1, GRXCR1, GSAP, GSK3B, GSR, GSTM3, GSTO1, GSTT4, GSTZ1, GTF2H1, GTPBP10, GTPBP3, GUCY2D, GULP1, GYS2, H2AJ, HAAO, HABP2, HACD2, HACD3, HACD4, HACL2, HAO1, HAUS8, HCAR1, HCN3, HDDC2, HDDC3, HDHD2, HDHD3, HEATR1, HEATR5B, HEBP1, HECTD2, HELLS, HES2, HGS, HHLA2, HIBCH, HID1, HIGD2A, HINT3, HKDC1, HLTF, HMGCS2, HMGN4, HMOX2, HNRNPH3, HPS1, HRH4, HSBP1L1, HSD17B12, HSD17B6, HSD17B8, HSDL2, HSF4, HSPA4, HVCN1, HYAL4, HYCC1, HYKK, IAH1, IBA57, ICA1, ICAM1, ICE2, IDNK, IDO2, IFFO1, IFI30, IFI35, IFNLR1, IGSF11, IL27RA, IL33, IL4I1, ILDR2, IMP3, IMP4, INO80C, INPP1, INSIG2, INSR, INVS, IP6K3, IPO8, IRAK1BP1, IRAK3, IRAK4, ISCU, ITGA1, ITGA4, ITGA6, ITGB1, ITM2B, ITPR1, ITPR3, JKAMP, KANK1, KAZN, KCNH7, KCNIP3, KCNMA1, KCNQ3, KCNQ5, KDM8, KDSR, KGD4, KIAA1191, KIF13A, KIF21A, KIF3B, KIF7, KISS1, KIT, KITLG, KIZ, KLF12, KLHDC8B, KLHL2, KLHL8, KPNA3, KPNA5, KRT23, KTN1, L2HGDH, L3MBTL3, LACTB2, LAMA3, LAMB1, LAPTM4B, LARP1B, LBP, LCLAT1, LDHB, LDHC, LGALS3, LGI2, LGI3, LGR4, LIMD1, LIMS2, LIN7B, LIPC, LIPN, LLGL2, LMCD1, LMF1, LMF2, LPIN3, LPO, LRP2BP, LRP6, LRR1, LRRC39, LRRC4B, LRRCC1, LRRIQ3, LRRK1, LRRN3, LRTM2, LSG1, LSM4, LSMEM2, LTAP1, LTBP1, LTBP2, LXN, LY75, LY96, LYPD4, LYPD6B, LYSMD2, LZTFL1, MAB21L1, MAD1L1, MAL2, MALT1, MAMDC2, MAN1A1, MAN2C1, MAP3K20, MAP4K4, MAP7, MAP9, MAPDA, MAPKAP1, MAPKAPK5, MAPT, MARVELD2, MAST4, MATN2, MBL2, MCAM, MCCC2, MCFD2, MCMDC2, MCOLN2, MCPH1, MCTP1, MCTP2, MCUB, MDH1, ME2, MED12L, MED21, MED23, MED4, MEGF8, METTL24, METTL4, MFAP3L, MFGE8, MFHAS1, MFRP, MFSD1, MFSD6, MGAT4A, MGST2, MICAL3, MIP, MIPEP, MKKS, MKNK1, MKNK2, MMAB, MMP14, MMRN2, MMS22L, MMUT, MOB3A, MOB3B, MOCOS, MOCS1, MOGS, MORC1, MORN4, MOXD1, MPDZ, MPP4, MPV17, MPZL2, MPZL3, MRAS, MROH2B, MRPL24, MRPL39, MRPL4, MRPL45, MRPL47, MRPL9, MRPS11, MRPS15, MRPS23, MRPS27, MRS2, MSANTD3-TMEFF1, MSANTD4, MST1, MT3, MTAP, MTFMT, MTHFR, MTIF2, MTMR14, MTR, MTRR, MTX2, MUC13, MUL1, MVB12A, MVB12B, MYBBP1A, MYBPC1, MYCBP2, MYL12A, MYO5A, MYOM1, NAA20, NAALADL2, NABP1, NAF1, NAGK, NAT10, NAXE, NCBP2, NCDN, NCOA4, NDE1, NDUFA9, NDUFAF7, NDUFAF8, NDUFS1, NEGR1, NEIL1, NEIL2, NEK4, NEK6, NELL1, NFE2L2, NFIC, NFRKB, NFU1, NGFR, NHERF2, NHERF4, NHLRC3, NID1, NIF3L1, NINL, NIPAL2, NIPAL3, NIPSNAP3A, NIT2, NKD1, NLN, NMD3, NME1, NME2, NME6, NMNAT3, NNT, NOC3L, NOG, NPR2, NR2F6, NRAP, NT5C3A, NT5DC1, NT5DC2, NT5E, NTMT2, NTPCR, NUDT12, NUDT13, NUDT15, NUDT19, NUDT2, NUP107, NUP210, NUP54, NYNRIN, OAS1, OAZ3, OCIAD2, OGDHL, OGFRL1, OLA1, OLFM2, ORC2, OSBPL2, OSTF1, OSTM1, P2RX4, P2RX7, P2RY13, PACSIN2, PAFAH1B3, PAFAH2, PAICS, PALLD, PAMR1, PANX1, PAPLN, PARM1, PARP16, PARP3, PARP4, PARP9, PARVA, PATJ, PAWR, PBLD, PCBD1, PCBP2, PCCB, PCDH17, PCNX4, PCYOX1, PCYOX1L, PCYT1A, PDGFC, PDIA5, PDK1, PDZRN3, PECR, PEX11A, PEX11G, PEX3, PFKFB4, PFN2, PGAP2, PHACTR2, PHACTR4, PHAF1, PHF14, PHF3, PHLDB1, PHTF1, PHYHD1, PI16, PI4K2B, PIBF1, PIGH, PIGK, PIGN, PIGR, PIK3C3, PITRM1, PIWIL4, PJVK, PKN1, PKP2, PKP4, PLA2G4A, PLAA, PLAC9, PLBD1, PLCD1, PLCE1, PLCH1, PLCXD3, PLD1, PLEK2, PLEKHH1, PLGRKT, PLIN1, PLIN4, PLLP, PLOD2, PLPBP, PLPP2, PLSCR4, PLVAP, PM20D2, PMEPA1, PMVK, PNPO, POGLUT1, POLB, POLDIP2, POLQ, POLR1C, POLR2E, POLR3F, PON1, PON2, PON3, POU2AF3, PPCDC, PPID, PPIL1, PPL, PPM1E, PPM1F, PPM1L, PPP1R11, PPP1R1A, PPP1R1B, PPP2R3A, PRDX1, PRDX3, PRELID2, PRIMPOL, PRKCI, PRKD2, PRKDC, PRKRA, PRLR, PRMT3, PRMT9, PROC, PROM1, PROS1, PRR13, PRRG4, PRRT1B, PRSS55, PRXL2A, PRXL2B, PSENEN, PSMD5, PTCD3, PTCH2, PTDSS1, PTGER2, PTGER3, PTGR3, PTP4A1, PTPA, PTPN4, PTPRD, PTPRG, PTPRM, PTPRN2, PTPRT, PTX4, PURG, PUS10, PUSL1, PWWP2B, PWWP3A, PXMP2, PYROXD2, QNG1, QPCT, QTGAL, RAB11B, RAB11FIP4, RAB15, RAB27B, RAB4A, RAB8B, RAD51B, RAD9B, RAP2A, RAPGEF2, RARRES1, RASAL3, RASGRF2, RASL10B, RASSF3, RASSF4, RB1CC1, RBBP9, RBKS, RBL1, RBPMS2, RCCD1, RCN2, RDH13, RDH16, RDX, RECK, REELD1, REEP3, REEP5, RELA, RET, RFC4, RFC5, RFESD, RFNG, RFTN2, RGS14, RGS6, RHBG, RHOBTB1, RHOBTB3, RHOU, RIDA, RINT1, RIOX2, RIPK3, RMDN1, RNASEH2A, RNF121, RNF13, RNF149, RNF187, RNLS, RNMT, ROBO1, ROBO2, ROGDI, RPA3, RPAP1, RPGRIP1, RPL29, RPN2, RPS20, RPS21, RPS6KB2, RPS6KL1, RPS9, RPUSD1, RPUSD3, RRAS, RRM2B, RRP9, RSAD1, RTKN, RTN4, RTN4IP1, RTRAF, RUFY1, RWDD2A, RXYLT1, S100A10, SAAL1, SACM1L, SAMD12, SAMHD1, SANBR, SAP130, SART3, SASS6, SAYSD1, SBSPON, SCARF1, SCFD1, SCIN, SCMH1, SCN2A, SCN9A, SCNN1B, SCPEP1, SCRN2, SDHB, SDR9C7, SDSL, SEBOX, SEC16B, SEC31B, SEL1L, SELENOP, SELENOW, SEMA4F, SEMA5B, SENP6, SERINC2, SERPINA11, SERPINA4, SERPINB7, SF3A1, SF3B3, SFT2D2, SFTPA1, SFTPD, SFXN1, SFXN3, SFXN5, SGCD, SGF29, SGK2, SGMS1, SGPL1, SGSM1, SGTB, SH3BGRL2, SH3GL1, SH3GLB2, SHISA3, SHLD2, SIAH2, SIDT1, SIRT2, SKA1, SLC12A4, SLC12A8, SLC13A2, SLC15A2, SLC16A12, SLC18B1, SLC19A3, SLC1A2, SLC22A1, SLC22A3, SLC25A13, SLC25A20, SLC25A21, SLC25A26, SLC25A38, SLC25A4, SLC27A1, SLC2A10, SLC2A8, SLC30A2, SLC30A5, SLC31A1, SLC35A3, SLC35B4, SLC35E3, SLC35F6, SLC35H1, SLC36A4, SLC38A11, SLC38A9, SLC44A1, SLC44A3, SLC45A2, SLC46A1, SLC46A3, SLC48A1, SLC4A10, SLC51B, SLC5A4, SLC5A6, SLC5A9, SLC66A1, SLC68A1, SLC6A11, SLC6A12, SLC6A20, SLC7A11, SLC7A9, SLC9C2, SLCO1A2, SLIRP, SLITRK5, SLMAP, SMAP2, SMARCA2, SMG9, SMIM15, SMIM19, SMIM26, SMIM35, SMIM8, SMPD1, SMPD3, SMPD4, SMPDL3A, SMPDL3B, SMTNL2, SMU1, SNAPC3, SNAPC5, SNCG, SNRNP200, SNTB2, SNUPN, SNX14, SNX24, SOD3, SORCS1, SORD, SORL1, SPACA1, SPAG1, SPAG8, SPART, SPATA31H1, SPATA6L, SPATA9, SPATS2L, SPC25, SPCS3, SPG21, SPIC, SPINT2, SPOUT1, SPPL2A, SPR, SPTB, SPTBN4, SRC, SRGAP3, SRP14, SRPRB, SRXN1, SS18L2, SSBP1, ST3GAL2, ST3GAL6, ST6GAL1, ST6GAL2, ST6GALNAC3, STAC3, STEAP3, STK3, STK33, STK38L, STOX2, STRADB, STRAP, STRC, STX3, STXBP6, SUCLG1, SUCLG2, SUCNR1, SUGCT, SUGP2, SULT1C4, SULT2A1, SUPV3L1, SUSD4, SUSD6, SYBU, SYNE2, SYT16, SYT17, SYT2, SYT3, TACC2, TACR2, TAF1D, TAFA1, TAFA2, TANC1, TARS1, TARS2, TARS3, TBCA, TBCK, TBKBP1, TCEA3, TCEANC2, TCF24, TCF25, TCHP, TCN2, TCP11L2, TDO2, TDRP, TEDC2, TELO2, TEP1, TERF1, TEX35, TFAM, TFIP11, TFPI, TGFA, TGFBR1, TGIF2-RAB5IF, TGM2, THNSL2, THOP1, THSD4, THUMPD2, THYN1, TINAG, TKT, TKTL2, TLE2, TLL2, TLR1, TLR5, TLR6, TM9SF3, TMA16, TMC7, TMCO1, TMED7, TMED8, TMEM106B, TMEM106C, TMEM120B, TMEM123, TMEM143, TMEM144, TMEM168, TMEM17, TMEM184C, TMEM192, TMEM229A, TMEM238, TMEM243, TMEM26, TMEM38B, TMEM41A, TMEM44, TMEM52B, TMEM62, TMEM70, TMEM74, TMEM98, TMOD2, TMPO, TMPRSS11B, TMT1B, TMTC1, TMX1, TOM1L1, TOMM20, TOP3A, TOR1AIP1, TOR1AIP2, TPGS2, TPK1, TPRA1, TPRKB, TRAP1, TRAPPC4, TRHDE, TRIM10, TRIM15, TRIM7, TRIQK, TRMT13, TRMT61B, TRNT1, TRPC1, TRPM3, TRPM4, TRPM8, TRPT1, TSEN2, TSHZ1, TSPAN10, TSPAN12, TSPAN13, TSPAN14, TSPAN3, TSPAN33, TSPYL1, TTC27, TTC33, TTC39B, TTYH2, TWNK, TXK, TXNDC15, TXNDC16, TXNL4A, TXNRD3, UACA, UBA5, UBA6, UBL5, UBN2, UBXN4, UBXN8, UGDH, UGGT1, UGT8, UNC50, UNG, UPB1, UPP2, UROS, USP13, USP38, USP45, VAPA, VARS2, VASH1, VDAC3, VIL1, VIT, VPS26A, VPS39, VRK2, VTI1B, VWA5A, VWA8, VWF, WDR17, WDR3, WDR35, WDR41, WDR54, WDR59, WDR75, WDR83, WRN, WWC2, XKR9, XPO5, YAE1, YIPF1, YPEL2, ZBTB25, ZCCHC9, ZDBF2, ZDHHC3, ZER1, ZFAND1, ZFHX2, ZFYVE19, ZNF133, ZNF146, ZNF23, ZNF250, ZNF280B, ZNF32, ZNF333, ZNF341, ZNF367, ZNF446, ZNF473, ZNF512, ZNF514, ZNF565, ZNF567, ZNF658, ZNF672, ZNF782, ZUP1

Column: 42003_2024_6050_MOESM4_ESM.xlsx-Data_13-Supplementary_Data_13_Colocalization_of_eQTLs_and_acQTLs
Genes (1253): AACS, AADAT, ABCA3, ABCB10, ABCB11, ABCC8, ABCD3, ABCF3, ABHD11, ABHD2, ABHD6, ABI2, ABI3BP, ABTB1, ACAD10, ACAT2, ACOT4, ACOX1, ACOX2, ACOXL, ACP5, ACSS3, ACTMAP, ACTN3, ADAM33, ADAMTS7, ADAMTS9, ADARB1, ADGRB2, ADGRD1, ADGRG7, ADIRF, ADORA3, ADRA2B, ADRB1, ADRM1, ADSS2, AEN, AGAP2, AGO4, AGPS, AGTR1, AIF1, AIF1L, AIFM2, AIG1, AK5, AKR1A1, AKT1S1, ALCAM, ALDH4A1, AMBN, AMH, AMIGO1, AMPD3, ANAPC1, ANAPC13, ANAPC16, ANK1, ANKDD1A, ANKFN1, ANKIB1, ANKRD24, ANKRD37, ANKS1A, ANO9, ANPEP, ANTKMT, ANXA1, ANXA4, ANXA5, AOPEP, AP2A1, AP2M1, APC, APCDD1, APMAP, AQP9, ARHGAP12, ARHGAP42, ARHGEF11, ARHGEF19, ARHGEF28, ARHGEF5, ARHGEF7, ARIH2, ARL10, ARL14, ARL2BP, ARMC6, ARMC9, ARMH1, ARSK, ASB4, ASIC1, ASIC4, ASPA, ATE1, ATG4B, ATMIN, ATP5PB, ATXN10, B3GALT2, B3GNT3, BAG1, BCAP29, BCAT1, BCAT2, BCKDK, BCL2L1, BCL2L15, BCO1, BEND4, BHMT, BICDL1, BIN1, BLVRB, BMP1, BNIP5, BOK, BORCS5, BPNT1, BRD4, BST2, BTBD19, BTBD9, BTD, BUB3, C18orf63, C19orf12, C1orf21, C1orf74, C2CD2, C3orf85, C6orf89, CA3, CACNA2D1, CADPS2, CAGE1, CALML4, CALU, CAMTA2, CAPN10, CAPN3, CAPN5, CAPN7, CAPZA2, CARD10, CARD11, CARD19, CASP7, CASS4, CAST, CATSPERB, CATSPERG, CAVIN2, CAVIN4, CBR3, CC2D1A, CCDC102A, CCDC106, CCDC126, CCDC14, CCDC179, CCDC32, CCDC38, CCDC47, CCDC6, CCDC8, CCDC85C, CCDC91, CCL19, CCN3, CCNB2, CCNJL, CCR1, CCSAP, CCT3, CD164, CD207, CD22, CD302, CD82, CDADC1, CDCA7L, CDH1, CDH13, CDH5, CDH7, CDHR5, CDIN1, CDK10, CDK5RAP2, CDKL2, CDKL3, CDKN1C, CDKN3, CDR2L, CDS1, CEBPG, CELSR1, CEMIP2, CENPE, CEP128, CEP83, CEPT1, CERCAM, CERS4, CERS6, CFAP126, CFAP20, CFAP20DC, CFL1, CHCHD1, CHD1L, CHID1, CHL1, CHML, CHMP2B, CHMP4B, CHP1, CHPF, CHTF18, CIAO2A, CIDEC, CIMIP2B, CLCA2, CLCN6, CLDN5, CLDN7, CLSPN, CMTR1, CNBP, CNIH1, CNTROB, COASY, COG5, COL16A1, COMMD6, COQ5, COQ8A, CORO1C, CP, CPN1, CPNE1, CPNE2, CPOX, CPT1C, CPXM2, CRB2, CREB3L4, CRISPLD2, CRNKL1, CRY1, CSE1L, CSRP2, CTBP1, CTSH, CTSV, CTU2, CUL1, CUL9, CYB5A, CYBRD1, CYSLTR2, CYTH4, DAB1, DAG1, DAGLA, DALRD3, DAO, DAPK2, DBT, DCLRE1A, DCTD, DCTN6, DCUN1D2, DCXR, DDHD1, DDHD2, DDI2, DDX28, DECR1, DECR2, DENND1A, DENND2B, DENND5B, DEPDC4, DGKD, DHRS7, DHX32, DHX35, DIP2C, DIRAS2, DLEC1, DLGAP4, DLST, DMKN, DNAJB2, DNAJC12, DNAJC19, DNM3, DOK6, DPP4, DPP9, DPY19L3, DRC4, DSG2, DTYMK, DUS1L, DUSP22, DUT, DVL1, DYNLT1, EAF1, ECSIT, ECT2, EEFSEC, EHBP1, EHF, EIF3D, EIF3J, EIF5A2, ELAVL2, ELL, ELOA, ELOVL1, ELOVL2, EMC10, EMID1, EML5, ENDOD1, ENO4, ENTPD4, EPG5, EPS8L1, ERAP1, ERCC2, ERG28, ERGIC3, ERMP1, ESD, ESR1, ETNK1, EVA1C, EXOSC3, EXOSC5, EXTL1, EYA3, F11R, F3, FAAH, FAM111A, FAM114A2, FAM117B, FAM149A, FAM161B, FAM162A, FAM167B, FAM234A, FAM81A, FARP1, FARP2, FAXDC2, FBXL4, FBXO17, FBXO22, FBXO3, FBXO4, FCGRT, FCMR, FECH, FERMT2, FES, FGD6, FGF21, FGFBP3, FHDC1, FHIP1B, FKBP4, FKBP7, FKBP8, FLRT3, FMN1, FMO4, FMO5, FNDC7, FNTA, FOCAD, FOXJ3, FOXQ1, FRMD3, FRMPD1, FRYL, FSCN2, FURIN, FUT1, FUT8, FUZ, FXN, FZD1, FZD8, GAA, GABPA, GAK, GALNT11, GALNT2, GALNTL6, GALP, GALR1, GAS2L3, GASK1A, GATB, GATM, GCC2, GFAP, GGA3, GHITM, GHSR, GLB1L, GLCCI1, GLCE, GLMN, GLRX5, GLTPD2, GLYATL2, GNAI2, GNAI3, GNB5, GOLM1, GORAB, GPAM, GPANK1, GPI, GPR153, GPR155, GPT2, GPX1, GPX4, GRAMD1C, GRHL1, GRID2, GRIN2B, GSR, GSS, GSTO1, GUCD1, GUCY2D, GYG1, H2AZ2, HABP2, HACD2, HACL2, HADHA, HADHB, HAPLN4, HAUS5, HAUS8, HDDC2, HEATR1, HECA, HECTD1, HELLS, HEMK2, HENMT1, HERC1, HES2, HHLA2, HIBCH, HIPK2, HNMT, HRC, HRH1, HRH2, HS1BP3, HSD17B1, HSD17B2, HSPA12B, HVCN1, IAH1, ICAM1, ICE2, IER3IP1, IFFO1, IFI30, IFITM3, IFT52, IFT74, IGSF11, IGSF9B, IKBIP, IL17D, IL20RA, IL4I1, IL6R, ILKAP, IMP4, ING5, INO80C, INPP1, INSIG2, INSR, IP6K2, IQCF2, IQGAP2, IRAK1BP1, IRAK4, IRGQ, ITGA9, ITGB2, ITGB3, ITIH4, ITM2B, ITPR3, ITPRID2, ITPRIPL2, JAM2, JAML, JMJD1C, KAT6B, KAZN, KCMF1, KCNE3, KCNIP3, KCNJ16, KCNK6, KCNQ1, KCNQ3, KCNS3, KCTD15, KCTD2, KDSR, KIAA1143, KIAA1191, KIAA1217, KIF7, KIRREL1, KISS1, KIT, KITLG, KLHDC10, KLHL17, KLHL33, KMT5B, KPNA3, KPNA5, LAMA3, LAMB1, LAMB3, LAPTM4B, LATS2, LBP, LDHD, LDLRAD3, LDLRAD4, LGALS8, LGALSL, LGI1, LHFPL2, LHFPL6, LHPP, LIMS2, LIN7A, LIN7B, LIPN, LLGL2, LMBRD1, LMCD1, LNX1, LOXHD1, LPIN3, LRATD1, LRP6, LRRC19, LRRC25, LRRC56, LRRC59, LRRC8D, LRRK1, LRTM2, LSG1, LSM4, LTBP2, LTBP4, LTN1, LURAP1L, LXN, LYPD3, LYPD4, MAB21L1, MAD1L1, MAN1A1, MAN1A2, MAN2C1, MAP1LC3A, MAP3K20, MAP4K4, MAPDA, MAPK1, MAPK14, MAPKAP1, MARK4, MASP2, MAST3, MAST4, MASTL, MAT1A, MBP, MCAM, MCOLN2, MDFIC, ME2, MECOM, MED12L, MED23, MEGF8, MELTF, MEOX2, MEPCE, MERTK, MESP2, METTL15, METTL24, MFAP1, MFAP3L, MFHAS1, MFNG, MFSD1, MGLL, MICAL3, MIEF2, MIER2, MINDY1, MINDY4, MIOS, MIX23, MKNK1, MKNK2, MMD, MMRN2, MNS1, MOB3A, MOCS1, MORC1, MORN4, MPDZ, MPP4, MPP7, MPZL2, MPZL3, MRAS, MRFAP1, MRPL11, MRPL20, MRPL27, MRPL39, MRPL57, MRPS23, MRPS26, MRPS27, MSANTD3-TMEFF1, MSR1, MSX1, MTFMT, MTMR9, MTOR, MTRFR, MTRR, MTSS2, MTX2, MUC13, MXRA8, MYBPC2, MYCBP2, MYH14, MYO10, MYO5A, MYO7A, MYO9B, MYOM1, NAA60, NAALADL1, NAALADL2, NABP1, NADSYN1, NAF1, NAPA, NAPG, NARF, NAT10, NBR1, NCAPH2, NCBP2, NCKAP5L, NDUFA9, NDUFC2, NEIL3, NEK10, NELFCD, NEMP1, NFE2L2, NFKBIB, NFU1, NFX1, NFXL1, NFYC, NGFR, NHLRC3, NIF3L1, NINL, NIT2, NKD1, NLN, NLRC5, NLRX1, NME6, NNT, NOC3L, NOD1, NPC1, NPC1L1, NPR2, NR2E1, NR6A1, NRG2, NRGN, NT5C3A, NTN1, NTN4, NTNG2, NUB1, NUDT12, NUDT5, NUFIP1, NUMB, NUP205, NUP210, NUP54, NUP58, NYNRIN, OCIAD2, ODF2, ODF2L, OGDHL, OGFR, OPTN, OR51E1, ORC1, OS9, OSBPL2, OSBPL5, OSTM1, OVOL3, P2RY1, P2RY13, PACSIN1, PACSIN2, PAFAH1B3, PAG1, PAICS, PALM, PANK3, PANX1, PARM1, PARP9, PARVB, PAWR, PBRM1, PCDH1, PCDH7, PCYOX1, PCYT1A, PDE10A, PDE1C, PDGFC, PDGFRL, PDIA5, PDK1, PDZRN3, PEAK1, PEAR1, PELI3, PEPD, PEX12, PFN1, PFN2, PGAM5, PGAP2, PGGHG, PGM5, PGP, PHAF1, PHC1, PHLDB1, PI16, PIAS4, PIK3C2A, PIK3R6, PJVK, PKP2, PLA2G4A, PLAC9, PLB1, PLBD1, PLCE1, PLCH1, PLD1, PLEK, PLEK2, PLGRKT, PLIN1, PLXDC2, PMEPA1, PMM1, PNKD, POFUT1, POLQ, POLR1C, POLR2E, POLR2K, POLR2M, POMT1, PON2, PON3, PPCDC, PPFIA3, PPL, PPM1E, PPM1F, PPM1L, PPME1, PPP1R14A, PPP1R1B, PPP2R3A, PPP2R3C, PPP4R1, PRDX1, PRICKLE2, PRKAG1, PRKAR2A, PRKCZ, PRKD2, PRLR, PRMT6, PRMT7, PROM1, PROSER2, PRPF8, PRPH, PRSS54, PSEN2, PSENEN, PSMA5, PSMB8, PTGER2, PTGFRN, PTGIS, PTGR3, PTK6, PTPN3, PTPRD, PTPRG, PTPRM, PTPRQ, PTPRU, PUS7, PWP1, PWWP3A, QSER1, QSOX1, RAB15, RAB28, RAB34, RAB36, RAB5A, RABEP1, RAD17, RAD51B, RALY, RAP1A, RAP2A, RARRES2, RASAL2, RASGRP1, RASSF2, RASSF3, RASSF8, RBBP9, RBM22, RBM47, RBPMS2, RCC1, RCCD1, RCN2, RDH16, REEP3, RELA, RFWD3, RFX1, RFXANK, RGS14, RGS7, RGS9, RHBDD2, RHBG, RHEX, RHOA, RHOB, RHOBTB1, RHOBTB3, RHOU, RIMBP2, RIN2, RINT1, RIOK1, RMDN1, RND1, RNF114, RNF149, RNF17, RNF216, RNF7, RNPS1, ROBO2, RPAP3, RPL22, RPL26L1, RPL31, RPL7L1, RPS6KA5, RPS6KL1, RPUSD1, RRAS, RRH, RRM2B, RRP12, RRP9, RSPRY1, RTKN, RTN4IP1, RTRAF, RUFY1, RWDD1, S100A1, SAAL1, SAMHD1, SATB1, SBNO1, SBSPON, SCGB1A1, SCN9A, SCNN1B, SCT, SCUBE1, SDE2, SDR9C7, SEC31A, SEL1L, SELENOI, SELENOW, SERINC5, SESTD1, SETD5, SETD9, SETDB1, SETX, SF3A1, SF3B3, SFMBT2, SFT2D2, SFTPD, SFXN1, SFXN3, SGF29, SGSH, SH3BGRL2, SH3BP2, SH3BP4, SH3GL1, SH3GLB2, SH3YL1, SHISA3, SHLD2, SIDT1, SIGLEC1, SIGMAR1, SIK2, SIPA1L1, SIRT2, SKA1, SKI, SLAIN2, SLC10A2, SLC12A4, SLC12A6, SLC12A7, SLC12A8, SLC12A9, SLC13A2, SLC15A2, SLC15A3, SLC17A1, SLC17A4, SLC17A9, SLC19A2, SLC1A5, SLC22A3, SLC24A3, SLC25A13, SLC25A20, SLC25A26, SLC25A38, SLC26A11, SLC26A2, SLC2A8, SLC30A4, SLC30A5, SLC35B4, SLC35E3, SLC35G1, SLC39A9, SLC3A2, SLC43A1, SLC44A5, SLC45A4, SLC46A1, SLC51B, SLC5A9, SLC7A11, SLC9C2, SLCO3A1, SLFNL1, SLTM, SMAD9, SMAP2, SMC2, SMIM19, SMPD1, SMPDL3A, SMURF2, SNCAIP, SNED1, SNUPN, SNX24, SNX3, SNX7, SNX9, SOD3, SORCS1, SORD, SOX6, SOX9, SPAG16, SPAM1, SPIC, SPIDR, SPINK5, SPIRE2, SPON1, SPON2, SPPL2A, SPR, SPTBN4, SRM, SRMS, SRP19, SSBP1, ST3GAL2, ST3GAL3, ST3GAL5, ST6GALNAC3, ST8SIA5, STK3, STK32B, STK33, STK36, STK38L, STMN1, STRADA, STRADB, STRIP1, STX11, STX7, STXBP1, STXBP3, STXBP6, SUCLA2, SUCLG2, SUFU, SUGP2, SULT1B1, SULT2A1, SUPT6H, SURF4, SYT14, SYT2, SYT3, TAFA2, TAL1, TALDO1, TAOK3, TAX1BP1, TBC1D16, TBC1D17, TBCA, TBKBP1, TCF25, TCN2, TCP11L1, TCP11L2, TDO2, TENT5B, TEX2, TG, TGDS, TGFA, THAP3, THAP6, THBS3, THOP1, THYN1, TIA1, TIGAR, TKFC, TKT, TKTL2, TLL2, TLR2, TLR6, TM7SF3, TMCO1, TMEM134, TMEM143, TMEM145, TMEM160, TMEM161A, TMEM17, TMEM192, TMEM209, TMEM38A, TMEM38B, TMEM52B, TMEM61, TMEM97, TMPRSS11B, TMSB10, TMT1B, TMTC1, TNFRSF19, TNIK, TNNT1, TOLLIP, TOMM20, TOP3A, TPD52L1, TPRA1, TRAPPC8, TRIM22, TRIM32, TRIM38, TRIP12, TRMT13, TRMT61B, TRMT9B, TRNP1, TRPC1, TRPM8, TRPV3, TSC2, TSEN2, TSHZ1, TSPAN3, TSTD1, TTC3, TTC38, TTLL12, TTYH2, TUBB4A, TUBGCP4, TUSC3, TXNDC16, TXNL4A, UACA, UBE2QL1, UBE2W, UBL5, UBXN10, UGP2, UGT8, UNG, UPB1, UPF2, UQCC1, UQCRQ, URB1, USP39, UVSSA, VAMP5, VAPA, VASH1, VAV3, VIL1, VIT, VNN1, VPS13D, VPS26A, VPS39, VPS52, VPS9D1, VRK2, WARS1, WASHC1, WASHC3, WASL, WDFY3, WDR11, WDR24, WDR59, WDR70, WDR77, WDR83, WDR91, WHRN, WWC2, WWTR1, XCL1, XPO5, XRCC1, YAE1, YBX2, YIF1B, ZC3H13, ZC3H4, ZCCHC8, ZDHHC3, ZFAND1, ZFAT, ZFYVE19, ZMAT5, ZNF175, ZNF260, ZNF333, ZNF445, ZNF446, ZNF473, ZNF502, ZNF514, ZNF567, ZNF664, ZNF703, ZNF713, ZNF782, ZUP1

Column: 42003_2024_6050_MOESM4_ESM.xlsx-Data_14-Unnamed_11
Genes (32): ALDH4A1, ANKS1A, BNIP5, BTBD9, CD164, CD207, CLDN5, CMTR1, FBXO4, FCGRT, FGFBP3, HERC1, IFI30, INSR, JMJD1C, LIPN, ME2, MRPL27, MRPS23, NFXL1, NR2E1, PEPD, PLGRKT, PPM1F, PPM1L, RBM47, RHOBTB1, TGFA, TLL2, TMEM143, TMEM17, UGP2
